Source: Rummagene, which extracts columns of genes from supplementary tables. Genes are given as human symbols even where the study used another organism, and not in the table's order.

Genes (42): KIR2DL4, CD8B, IL17A, CCR8, HLA-DPB1, PDCD1, ITGAM, CD2, CD3E, IRF5, STAT6, STAT5A, STIM1, IL10, HLA-DPA1, KIR3DL3, NRP1, HAVCR2, CD86, TGFB1, KIR3DL2, CD79A, CD68, CD163, HLA-DQB1, STAT1, STAT5B, CD8A, IFNG, IL13, STAT4, IL21, VSIG4, KIR3DL1, CD1C, CEACAM8, NOS2, KIR2DL1, HLA-DRA, GZMB, KIR2DL3, LAG3
Column: fmolb-08-774905.nxml--Description
Caption: macrophages (TAMs), Th1, Th2, and Tregs, but not with NK, Tfh, and Th17 cells (**Table 1**)  Correlation analysis between TRPM2 and the gene markers of different immune cells in kidney renal clear cell carcinoma (KIRC) and bladder urothelial carcinoma (BLCA) in TIMER 2.0 databasecorB cellsCD79ACD8+ T cellsCD8BDendritic cellsNRP1CD1CHLA-DPA1HLA-DRAHLA-DQB1HLA-DPB1M1 macrophagesIRF5NOS2M2 macrophageVSIG4CD163MonocytesCD86Natural killer cellsKIR3DL3KIR3DL2KIR3DL1KIR2DL4KIR2DL3KIR2DL1NeutrophilsITGAMCEACAM8T cells (general)CD3ECD2T-cell exhaustionLAG3HAVCR2GZMBPDCD1TAMIL10CD68TfhIL21Th1STAT4STAT1IFNGIL13Th2STAT6STAT5ATh17IL17ATregsCCR8STAT5BTGFB1

Genes (55): STAT3, HAVCR2, TBX21, KIR2DL4, FOXP3, NRP1, HLA-DPB1, HLA-DPA1, CEACAM8, CD68, GZMB, IL10, BCL6, PTGS2, HLA-DRA, CD2, CCR7, CCL2, STAT5B, IL17A, GATA3, KIR2DL3, NOS2, CD163, STAT1, CD1C, KIR2DS4, MS4A4A, CSF1R, CD3E, CD8B, CCR8, CTLA4, CD3D, CD8A, KIR3DL1, PDCD1, CD86, KIR3DL3, ITGAX, KIR2DL1, IFNG, IL13, CD79A, ITGAM, STAT6, IRF5, IL21, LAG3, VSIG4, STAT5A, TGFB1, KIR3DL2, STAT4, HLA-DQB1
Column: DataSheet1.xlsx-Table_1-Unnamed_1
Caption: Click here for additional data file

Paper: PMC8769242
